Paper: PMC12047237
Gene lists read by software from the paper's tables and supplementary files (Rummagene). Names were converted to human gene symbols, whatever the organism studied; row order is not kept.

Column: Supplemental_Materials.pdf-7-Unnamed_0
Genes (15): AFF2, AR, ARX, ATN1, ATXN1, ATXN10, ATXN2, ATXN3, ATXN7, CACNA1A, CNBP, CSTB, DAB1, DMPK, FMR1

Column: Supplemental_Materials.pdf-8-FMR1
Genes (20): FOXL2, FXN, GIPC1, GLS, HOXA13, HOXD13, HTT, JPH3, LRP12, MARCHF6, NOP56, NOTCH2NLC, PABPN1, PHOX2B, PPP2R2B, RAPGEF2, RFC1, RUNX2, SAMD12, SOX3

Column: Supplemental_Materials.pdf-9-STARD7
Genes (7): TAF1, TBP, TCF4, TNRC6A, XYLT1, YEATS2, ZIC2
